Source: Rummagene, which extracts columns of genes from supplementary tables. Genes are given as human symbols even where the study used another organism, and not in the table's order.

Genes (8): DCBLD1 GRB2 IL7R JAK1 LTA NR1D1 PHGDH TNIP3
Column: v1.xml-Table_2-Gene

Paper: PMC12416787
